Paper: PMC7425731
Gene lists read by software from the paper's tables and supplementary files (Rummagene). Names were converted to human gene symbols, whatever the organism studied; row order is not kept.

Column: Table_1.docx-0-gene_symbol
Caption: The gene set of HIF-1 signaling pathway from KEGG dataset  Click here for additional data file
Genes (43): VHL, PIK3CB, MAP2K2, PIK3CD, EIF4E2, RBX1, PIK3R1, EIF4E, MTOR, INS, ELOC, IL6R, AKT1, IGF1, MAP2K1, IL6, PIK3CA, MAPK3, RPS6KB2, EIF4EBP1, IFNG, HIF1A, TLR4, RPS6KB1, STAT3, PIK3R2, MAPK1, RELA, IFNGR2, EGF, PIK3R3, AKT2, NFKB1, MKNK2, EGFR, INSR, RPS6, IGF1R, AKT3, MKNK1, ERBB2, IFNGR1, EIF4E1B
